Paper: PMC4414152
Gene lists read by software from the paper's tables and supplementary files (Rummagene). Names were converted to human gene symbols, whatever the organism studied; row order is not kept.

Column: oncotarget-06-3770.nxml--Unnamed_0
Caption: Among the transcripts most affected by the inhibition of miR-10b in A17**2**  Functional annotation of miR-15/16 target genes de-repressed upon miR-10b inhibition in A172 cellsSMAD3COL4A3BPPTPRRFBXW7CCPG1VTI1BPLAUREPHA2DCL1
Genes (18): BARD1, DHFR, DUT, HMMR, MCM10, MCM2, MCM3, MCM4, MCM5, MCM6, MCM7, ORC1, RRM1, RRM2, TK1, TMPO, TOP2A, TYMS

Column: oncotarget-06-3770.nxml--Unnamed_3
Genes (17): ASF1B, BLM, CHAF1A, DEK, FANCA, FANCL, FEN1, H2AZ1, HMGB2, LIG1, PCNA, POLD3, PRIM1, RFC2, RFC3, RFC4, RMI1

Column: oncotarget-06-3770.nxml--Unnamed_6
Genes (16): ATAD2, CCNA2, CCNB1, CCND2, CCNE2, CDC25A, CDC6, CDK2, E2F1, E2F3, E2F8, FBXO5, MELK, MYBL2, MYCN, SKP2

Column: oncotarget-06-3770.nxml--Gene
Genes (9): CCPG1, CD302, CERT1, EPHA2, FBXW7, PLAUR, PTPRR, SMAD3, VTI1B
